Paper: PMC11025103
Gene lists read by software from the paper's tables and supplementary files (Rummagene). Names were converted to human gene symbols, whatever the organism studied; row order is not kept.

Column: ao4c00093_si_001.pdf-1-C10
Genes (8): C7, C2, C12orf57, C9, C3, C5, C4A, C6

Column: ao4c00093_si_001.pdf-2-Unnamed_0
Genes (6): C4A, C7, C5, C3, C2, C6
